Paper: PMC11908169 (part 10 of 11)
Source: Rummagene, which extracts columns of genes from supplementary tables. Genes are given as human symbols even where the study used another organism, and not in the table's order.

Column: media-10.xlsx-EdgeR_vs_EVEE-HvM_Vermis_EdgeR
Genes (1732): CD164, MRPL11, HELB, AGPAT4, SPP1, GRIK1, GEN1, BORA, ZNF516, ST8SIA3, SELENOM, ZNF254, GOLT1B, RASSF4, DTWD1, NIBAN1, RALYL, COL13A1, DAO, PRDM8, CADM2, RBX1, AAK1, GMIP, DRC11, PCSK9, DYNLRB2, RSKR, PLA2G3, C1QTNF12, TNFAIP2, PLCD4, CAMK1, FOXK1, ZNFX1, IFNLR1, MID1, TBX18, RBM20, CTDP1, SCRN1, PLEKHB1, MTMR8, SLC43A3, MNMIP1, PRG4, ITPKA, WDR49, NOL4L, HHIPL1, ADCY8, SBK1, FAM3A, EVL, KY, TRIM17, GATAD2B, STN1, DNAJC5, RAB37, SLC44A3, CHPF, SLC5A5, FCSK, TSPAN11, ADISSP, PENK, C1orf159, SLC16A5, CDV3, RDH5, BEGAIN, MAPK6, COL6A2, KLHL33, EIF2AK3, CNNM1, ZFAND4, KCNH7, OPCML, HPS3, CAND2, RMC1, PSTPIP1, SPATA6L, F13A1, RGCC, SPNS1, SYDE2, TCAIM, TMEM163, SAR1B, SLC7A9, C9orf72, CHDH, CTNNBL1, PTPN5, VSNL1, LDLR, MTERF4, RNF214, NME9, SLC43A2, SLC6A20, RDH12, UNC13A, CHRD, MCM5, REEP2, ELMOD2, OSBPL10, VAMP4, EWSR1, SAMSN1, CCDC167, ASIC4, HSPA14, CDH13, TMEM229A, DNAJA4, MYH10, MED6, RAB11FIP1, MACROH2A2, HK2, PPP1R12B, DISP1, SLC39A9, RBM11, SFRP5, DDX47, LRP2BP, IGFBP6, RPS28, ADI1, TBCD, RNASEH2A, SAC3D1, TRIM9, PRKN, SIX5, DDR2, ITGA8, SYT1, PRDM2, CFAP99, FBXO36, ADAMTSL1, LRRC23, CMTM3, PCMT1, VWC2, TUT7, XRRA1, VXN, ALDH4A1, RACK1, CTDSPL, CREBL2, REEP5, LNP1, DNPH1, CHST15, RADX, NETO2, MAP1LC3A, NTMT1, C15orf61, TBC1D20, METTL6, ZCCHC24, SCAMP2, B3GNT5, CENPO, TENM2, FBLN5, C22orf23, COL8A1, CREB1, CDS2, SYNM, TAF11, PEX11G, SHISAL1, ING5, TGM2, CCDC157, RNF144A, MTX3, GINS1, MASTL, PSD3, TM6SF1, SLC38A1, SIPA1L2, LARP6, TP53INP2, RNASEL, NEMP2, ADGRL2, PRDM1, TBL1X, RIMS4, LRRC45, CBX1, MARCHF11, ELL3, APBA2, PGGHG, TAF1A, IFFO2, NIPSNAP3B, MAP7D3, SCAMP5, MKRN2OS, FMN1, GALK2, CDYL2, SH3RF3, SFR1, SLC35F1, KCNQ4, MYO1C, NTRK3, CNKSR3, P4HA3, LCA5L, CDC42, RNF144B, FHL5, IL10RA, TRIM67, SLC41A3, KCND3, SOX4, CLN3, ALS2CL, CD47, HDHD2, FAM114A1, LETMD1, ZNF385D, LYAR, CNTN5, TREM2, NEXN, SLC6A9, RELL1, PGPEP1, QTRT1, THTPA, ZFAND5, CDC42SE2, FMOD, IMPA2, PHF7, CDK6, PLCE1, SNN, KIF26B, DCP2, METTL14, FAM107B, ILK, STX7, TMEM106B, FAT1, C16orf46, FBLN1, LRRC9, CRB1, CCNJL, SYNE1, NFKBIZ, ERC2, LSM12, C1QTNF1, MX2, BRICD5, RASGRP2, AJAP1, SGSM2, TRAF3IP2, ZNF214, COPE, OTULINL, GPAA1, FZR1, RPA2, RBBP8, UBTD2, NME6, CCNQ, ATP1A1, UEVLD, SLC45A1, B4GALNT1, ATXN7L3, TOR1A, GPLD1, AK1, SIMC1, AP4S1, FBXL12, FAM168A, TLCD5, SLC35D4, CACNB3, LAMB1, NECAP2, NUDT21, PPIB, FH, SLC25A48, SHOC1, HSBP1, LIN37, PERP, GATM, MPHOSPH6, PACS2, EFS, LRRC57, HCLS1, OGFOD3, MGMT, SLC9B2, EPS8L2, DGKG, SORBS3, ME2, KRT10, TMEM18, VGLL4, GPR146, LRRC66, PACRGL, RANBP10, CD4, RLIG1, ZBTB37, SPAG16, CSTPP1, OAF, NSL1, CAVIN2, HTRA1, RAP1GAP2, ADA2, ST6GALNAC3, OGG1, LRRC20, AHCTF1, SNCB, EPB41L5, FBXW9, EPHA6, MAP1A, VSIG10L2, DCUN1D5, GVQW3, CLNS1A, GLRX, GAPDHS, MFNG, RNF128, ERLIN1, LPP, RAB21, WNT5B, TNFRSF1B, DZANK1, BAG3, CFL2, CAVIN3, HSD3B7, ILDR2, SLC35B4, LTBP2, TRIP10, LZIC, DNAAF10, TLL2, C7orf25, TSPAN9, CMYA5, DPH5, TRIM44, DGKH, PDGFRL, GREB1L, ATF3, UBXN7, ZFPL1, EIF3H, TMEM192, CYB5D1, SNX32, MXD4, RASL10A, SLC25A29, RETSAT, MDGA2, SYNE2, CDON, IQGAP2, PTP4A1, ENDOD1, SOWAHB, RCAN3, EARS2, LPCAT1, UBXN2A, PROB1, GAS2L3, MCM4, PDE10A, DNAL4, ALKBH8, MYO15A, ZDHHC3, PPL, ABCC9, TNR, KLC3, CTSS, MRPL4, KCNN1, RBM22, GRB10, RBM8A, SFXN5, CALCRL, LIMA1, TAB1, PUS7L, NDST3, CEBPZOS, DGAT2, CYBA, ERAP2, GABRG3, PTPRO, STXBP2, DISC1, BNC2, SLC39A14, AGBL3, GNB4, UTP4, GCKR, ZC3H12A, C5orf34, HBEGF, ACER2, KCNS3, TP73, TAF8, GEMIN6, RGS17, SCD5, SNX15, BLCAP, PKMYT1, LONRF2, LSM11, POLQ, SNX22, LRP11, HIRA, GPR87, OPRL1, STAT2, JAM2, CPLANE2, PCP2, CALM1, PALM2AKAP2, TGFBR1, C20orf204, GABRB2, CHST8, RNF114, ICA1L, GDPD5, CRTAP, HOMER2, ZNF77, CDH23, CRIPT, KBTBD12, DYNC2I2, WWTR1, CCDC154, GFOD1, GPR12, GASK1B, EIF2B1, DTYMK, MCUB, ABHD3, ITGBL1, HDGF, C16orf95, TPCN1, ACER3, MAGIX, MICAL1, KDM4A, ATXN1, XKR8, DDAH1, MRPS25, ZNF689, COMMD2, ANXA11, CDC6, BRF1, ABCB8, SAP30L, SEMA4C, SCUBE2, KCNJ10, INTS6L, DCBLD2, VMO1, MGP, PIR, STX19, DHDDS, ITGB7, LMO4, FAM107A, SLC22A13, SGSM3, SRXN1, APLF, PROM1, FAM167A, ZNF573, GDF10, OIT3, OGFRL1, ANKEF1, OGFOD2, GPR68, TEK, MRPL38, CNTRL, ARL5B, KMT5C, ALDOA, LRIG1, MANBA, MSANTD1, RNF150, GNB3, LDAF1, CD40, DTNBP1, CEP72, AVIL, ZNF23, LRRFIP2, CA14, ARSG, NEURL2, GNA13, MAD1L1, SHC3, ATCAY, EIF3E, PIWIL2, MAPK13, CBFA2T3, ACTN3, KCND1, AVPR2, STIL, SKAP2, MGLL, COTL1, CD80, TICRR, TACC1, CEMIP, CCNC, LCA5, PPM1K, TMEM108, EMC6, ABR, LRFN2, DZIP1L, HPF1, NLRP3, RNF170, CEP131, KIAA0408, TAX1BP3, SLC35E3, MEF2D, DNA2, CISD2, RTKN, RBBP9, PAG1, PGRMC2, GRIP1, NUBP1, FAM219A, EPHB6, AKAP3, RARRES1, ZNF397, SLC25A34, RPRD1B, S100A6, FRAS1, ANKRD28, ASIC3, THSD4, RIN1, STAB1, TTC4, CD44, PCBD1, SCARF2, DPYSL5, HAS3, CA2, LMO7, PKDREJ, TMEM127, LOXL3, GPR155, ATP11A, RAB22A, PGBDF, WDR76, TSEN15, SLC4A2, RHBDL2, KCNH8, JAM3, ASXL3, CYBRD1, BCAS4, PIGQ, SLC35G1, ANKS3, HS6ST3, PIGP, RNF180, DAZAP2, PLEKHB2, MEIS3, PRICKLE1, POLE, ANO5, UQCC1, DQX1, STUM, DPYSL2, PIGL, MAFF, TRDMT1, RERG, TMEM65, STK38, NTPCR, GRAMD1C, TMEM132D, CELF1, ACADS, ANKRD12, NSG1, C1QTNF2, ALPL, PLAAT1, USP45, DOK6, SGPL1, EME1, BASP1, WNT2B, ITPRID1, PTCHD4, BTG2, MOB3A, ATG4D, OPA3, WNT7A, P2RX7, CP, CIITA, LAMC2, UBASH3B, PELI2, PLA2G7, GNL3, FAM53B, CENPT, SOCS7, CFAP263, FAM161A, ESAM, NXPH3, C8orf34, XPC, OSMR, NSG2, NME5, TJP3, DOK1, ARL10, RUSF1, ITGA10, COQ6, LYSMD3, TENM3, FUT9, ZNF559, LIPT2, SNAI2, DIRAS2, ACVR2B, TAPBPL, MET, RRAD, OSBPL11, MICALL2, MATK, PRC1, PER1, S100PBP, NLRC3, HSBP1L1, LUC7L3, TMEM138, HINT2, CRACR2B, CHCHD7, NRP1, PRX, CACNG8, RGS9, POLR3H, TXNRD3, CLDND1, OLFML2A, CTNND1, AKAP19, COBL, ABCA1, HIC1, LRRC46, HNMT, RAB30, TTC12, CCPG1, FAM131A, RIMS3, RGS11, CARS1, COLEC12, CRK, ADAMTSL3, HPCA, USP13, SDR39U1, CXCL17, MECP2, RBM41, CCDC28B, FOXRED2, UBE2K, IRF5, COA1, ZNF708, MOB3C, ITGA2B, KLHL13, DPH6, IKBKB, CDC42BPG, RANBP2, FBXL20, LDLRAD3, PROCA1, CDK15, RAB24, IRAG2, SDC4, UQCC2, TF, GEMIN4, CCDC15, VSTM4, TXN2, ABHD13, IBA57, LIN7A, EPDR1, DDX11, CDK8, C15orf62, KATNAL2, SRSF4, MR1, GPSM1, CDC25A, ZNF681, TMEM131L, ADAM33, DENR, DNAH7, ARSA, CLDN20, MTMR3, INCA1, PTPN22, PRKAG2, MORN1, LMOD1, SPMIP1, CHRNG, SLC26A8, SLC26A2, CTSH, WNK4, CBX6, LMBR1, TSHZ2, ZMYND12, POLR2E, FANCA, NEFL, TMEM120B, C11orf96, EPHA5, TSPAN18, KCNQ1, GJC1, FASTKD3, SLCO4A1, RAB3IP, PLPP5, TMIGD3, PSMA2, C20orf202, SS18L1, PDZD2, CHRNA2, ERICH2, STK4, KANK3, CRELD1, KIF20A, TMED8, PCDH12, NMT2, ZNHIT2, GALNT6, SH3PXD2B, BLOC1S6, NHLRC3, REPS2, KCNIP3, MYL9, NKD1, EPHA8, ESCO1, CD22, DNAH5, GCK, SLC2A13, YIPF4, ALPK3, GGT5, AMH, ZFP36L1, CCDC57, ARHGAP22, RAD1, ACOT11, PFKL, FANCE, CHKB, GPSM2, MOK, SNRNP48, OPN3, ITGB3BP, EFNA5, ENTPD7, ATF7IP2, WASF2, NEK7, THPO, SGCZ, NCF2, PALLD, MRO, FITM2, TFB2M, TRIM11, HRH3, CSGALNACT2, SUPT3H, P4HA2, CEP295, FAIM2, CCDC89, ADAMTS17, SEMA3C, RND2, SLC39A1, DNAL1, SLC48A1, ZBTB46, PCDH7, CBX5, NCAPG, LAMA4, RALB, FBF1, JPH1, SCN3B, TPM2, CSRNP3, C4orf33, TXNDC5, CAMK1G, ZNF184, MAP3K20, RIN3, DSN1, VSTM2B, GLB1L, BEAN1, METTL25, PPM1L, NGFR, PPIF, KCNN3, SEMA3G, FAXC, KCTD18, NDUFV2, PGLYRP1, MSI2, N4BP2L2, SHISA6, ZNF124, ATP6V1C1, RTN4IP1, PDLIM7, KRAS, LSM10, SMTN, PSRC1, STK32A, BRMS1L, VEGFD, SYNPR, SPG7, IRX3, GLCE, SH3BGRL2, CYP17A1, IL1RAP, PPP1R3G, IP6K3, TYMS, BEST1, FBXO10, ANGPTL6, PLBD1, CPT1B, GOLM1, MINDY4, TTC32, SOCS2, SLA2, TNS3, DNAH1, MKX, PSMG4, LSM6, CDH10, COL4A2, SMAD4, SLC7A11, CCDC81, ELMOD1, PTAR1, RHBDD1, EIF3F, ITGAV, MEGF6, RAB26, INO80E, BTD, DLL4, RBFOX3, DNPEP, ZNF358, NDUFA10, NDST4, C3, AKT2, SLC3A1, SLC7A8, COL8A2, CTDSP2, TMTC4, TLR7, KLF13, GAS7, PALS1, MELTF, ST6GAL1, EVPL, COL9A1, NSUN7, SLC47A2, NRSN2, PLIN3, SLC30A4, THBS1, GLB1, ENO4, RPS21, RSPH4A, MRPL46, GLTP, HSPA5, PDE6C, SKOR2, MOB3B, ATP6V1C2, SACS, EFHC1, GID8, IFT27, DNAH9, RCHY1, PODXL, BCO2, SLC25A43, MVD, MORN4, COX11, LDAH, PALD1, MALT1, ACE, MAX, PHLDB3, OTUD7A, ANAPC1, IGFBP2, FEN1, SLC35F5, TNFSF9, SDSL, LIN52, SUSD6, GLDN, THBS2, GCLC, CD109, KCNB1, P2RX4, COL4A1, LYRM7, INSM2, GPX7, USP44, INCENP, RIMKLA, SLC23A3, NFE2L3, MYBPC3, TUBD1, KLHL4, PDE8A, FAM174B, YIPF6, ZNF433, SLCO1A2, FREM1, RUNX1T1, PLEKHJ1, ANKDD1A, C8orf33, CACNA1I, ZNF414, PRELP, KRABD4, CLSTN2, DSG2, PRKCA, ITGAX, C2orf68, COL28A1, SPEF2, LIPG, CPM, PTBP3, ASH2L, PDRG1, GRIN3A, IDUA, SLC44A5, BNIPL, PALS2, RORA, ALDH1A2, SLC6A11, DAB1, CIMAP1B, BSPRY, SATB1, FHOD3, CAMK1D, ITPR2, ADGRV1, EYA2, GABARAP, CYYR1, CTU2, DAPK2, STXBP6, RASGRP1, LRRC75A, POMP, KLF8, IGFLR1, MYBPC1, CDC42SE1, EIF2AK2, NUP160, NR2C2AP, C18orf54, UVSSA, CHRNA3, GCA, GPRIN3, GABRA2, AKAIN1, IL17RD, OMD, POU2F2, BRI3BP, EIF4A2, WFDC1, TUBB6, DMTN, PDE1A, PAWR, CXCL12, RAD54B, MTA3, RYR3, MST1R, ELK3, HEATR5A, CSF2RB, DHDH, CHST7, ETNK2, TBC1D16, PRMT2IP, DGKZ, CENPP, VAMP3, L3MBTL4, SEMA3F, FIRRM, CENPM, ARHGAP20, STK10, ATP7A, KCNIP4, FAM186B, ABCG5, SLC4A5, CCN3, C3orf70, PSMB10, GAS2, HSF5, STAC, SMARCD2, PPP1R16B, CDK19, CCNG2, ZDHHC21, NINL, LAMB3, UTP20, TENT5A, SYNC, RAB31, HAUS7, CMSS1, ISOC2, HDAC10, VIPR1, RAB11FIP4, FLNC, RAB4A, FOXP3, PLP2, NOB1, IFT20, DOK5, QSOX2, MYO5C, VRK2, ATP6V1B1, RNF24, TREH, ZDHHC22, ING1, TXNDC17, PRDX6, SLC30A7, ARMC10, MAOB, DRP2, KIAA1755, ELOVL7, ROBO3, EYS, COPS7B, DCHS1, CDH4, TMEM33, PELI3, GUCD1, DENND1C, PRR5, MYBPH, DHX36, MRPS30, POU6F1, GK5, SAMD10, EEIG2, RFX3, PLP1, PKIB, NID1, PDZD4, RAB3C, GLS2, HSP90B1, PRR35, ACAA2, ITIH2, POGLUT2, WSCD2, RPS11, ZNF410, SH3BP2, PRRT4, CD68, CYP2R1, SIKE1, ATP2C2, SLC25A20, NTSR2, KCNC2, HADH, ESR1, ITGB2, SNAPC1, HMCN1, CLHC1, EXO5, C9orf43, TCF7L1, RALGAPA1, MRPL54, RPUSD1, PTPN18, BSCL2, LURAP1L, NEIL2, C1orf21, CLVS2, GLRA2, GCC2, ENOX2, ADGRF4, PROSER3, CCDC175, IMMT, CCDC159, DOC2A, RCOR2, AMZ2, SH3YL1, MTRF1L, METTL5, ECHDC2, CEP20, DNAJB7, SCRG1, SPAG5, RRH, RAD52, CRELD2, UPF3A, TGFBI, A2ML1, RAB36, ZNF575, SLX4IP, BPGM, NOC3L, USH2A, PLK4, LACTB2, LAMTOR3, DEGS2, SLC66A1, DESI2, ITPR1, CMBL, SLC4A9, PLXDC2, NHSL2, ENPP2, F2, BEX4, UCK2, CHTF18, NPPC, GALNT16, PROS1, TCEANC, TAF2, POLR2H, IRAK2, CREB5, DTX3L, SGCG, HPS1, RNF115, MERTK, FGF14, PLEKHG3, MEGF8, CHP1, DACT2, FES, MYD88, RANGRF, SRPX, PLAUR, CCDC134, SYN3, ART3, FHL2, MTHFD2L, STOX1, DLC1, PLA2R1, TMEM229B, AGT, RELL2, ERGIC1, MAFG, ITGA2, ST3GAL2, CASP6, IGSF1, PHYHD1, SEC22C, DUSP22, WNT5A, CELF2, TGDS, ZC3H3, AZIN2, CD276, PARVB, AGA, KASH5, ZNF394, RAD54L, TGFA, EDNRA, XRCC4, GSTZ1, METTL8, DRC5, NEBL, SLIT2, CEP44, F5, NR2C2, LOC730098, UBTD1, STS, B2M, DCUN1D4, MGAT4A, SORCS1, CPNE5, ULK3, ZDHHC2, SERINC5, NONO, THAP2, RBFOX2, ADPRM, HPS4, DNTTIP1, CNIH4, SNTB1, DNASE1, TLE2, CCDC73, TMCO6, SLC37A2, EIF3L, GRB2, ROBO2, ZFP36, IGFBP4, TGFB1I1, TANGO6, PTRH1, RAPH1, TAGLN, LHFPL4, PNLDC1, VTI1A, ANAPC2, DCTD, RAB33B, AHRR, VAPA, HACL1, HEBP2, RASSF2, FOXN2, COQ2, ZFAND1, COLGALT2, KCMF1, PDIA6, TNRC6A, UBXN6, SH3PXD2A, TEP1, A1BG, ESYT3, CDH8, ZNF750, IMMP2L, ZFP92, WDR54, MCTS1, N4BP3, KSR2, CNOT7, ACAD11, SLC49A3, PRAG1, HTR2B, URB2, SYT12, LASP1, UGGT2, ZACN, SLFN5, PDE5A, NME7, ZNF875, VIL1, LOXL2, MDGA1, CD163, LSAMP, SDCBP2, RAB2B, STAR, SLC5A2, LRRK1, KLHDC10, DSTN, KANK4, TOP3B, PLA2G15, PTPN14, NFIA, TAF9B, YEATS2, PRCD, SLC13A4, CSMD3, MYADML2, CTSB, PXDN, KLHL35, TUBGCP2, INTS12, VWA5B2, GLIPR2, SMAD3, DNMT3B, PLXNC1, TMEM144, FOLH1, IFT57, RPL15, ADRA2C, ACOT8, CFAP157, TFAP2E, PYGM, G0S2, ANKRD31, B4GALT5, GFPT2, TMEM196, DPYSL3, MXD1, ABCC3, VAMP1, FKBP1A, AK9, RB1, C1S, NTNG2, EXD3, KRABD2, MTHFR, BTBD19, MMGT1, ADA, CDH19, HMGCLL1, CHAD, RASSF7, CATSPERG, C1QBP, ZIC3, ICAM1, JAZF1, TFIP11, ROBO1, ACTA1, ZNF185, BCAR1, PSMG3, TCEANC2, PPM1J, PDXK, MED29, SIAH3, PDCD11, POU2F1, YWHAB, ANKMY1, CD274, IGFBPL1, ZNF664, SAMD12, SRR, RAB6B, RAB8B, ANGPTL2, KCNIP2, MCFD2, ESR2, CEP78, FBXO16, CA12, TMEM232, GID4, SGTB, LOXHD1, GARIN5A, MFAP4, NAA40, LRATD2, SDK2, PCGF5, S1PR3, SRRM4, SLC24A1, ARHGAP45, PLEKHA7, DNAI7, GARRE1, TRAM2, LRRC53, PCDH8, KNSTRN, ALOXE3, NQO1, CCDC125, CYP39A1, JOSD2, SREK1IP1, ADAMTSL2, RPAIN, SGCE, TRPM6, ACKR5, HNRNPA2B1, NUP43, BRCA1, UBE2A, CD99L2, RHOJ, GPATCH2L, IRF3, SMAP1, TCF7, BID, MTMR10, TUBE1, PANK3, RAB27A, DIPK2B, MAPK1, LINGO1, SLCO1C1, OGN, TMEM132C, IRAG1, AKNA, ABLIM1, WIPF3, SVIL, LRRCC1, TMEM74B, RCBTB2, NES, TRIM13, UBL3, GRID2IP, MAP2K6, NAT14, SUSD5, CYTH1, AP5M1, TNFRSF11B, ACSL5, KCTD2, CFAP119, LUZP2, ANXA3, ENOX1, CHD1L, MBOAT2, C1orf56, ZFHX4, APOBR, HYDIN, LAPTM5, SMC6, SMAD2, USH1C, SSTR3, GASK1A, KAZN, ZNF227, TIAM2, MTMR11, IGDCC4, PRKAA2, TSPAN1, PARP2, CACUL1, SNTB2, ATG12, GAK, CEP57L1, CABP7, CAMKK1, MXD3, AMOTL1, NOS3, ARHGEF28, RASSF3, GDF11, HACD4, ABCC2, SERPINB9, CFAP68, SYNPO2, GNAS, SLC45A3, CHST9, LEMD1, CFAP221, FSD2, GGA2, RAB3B, PRRX1, LAMC3, DOCK2, PJVK, TIMELESS, CCNP, VSIG8, ZFAND3, PYGO1, CARD19, C10orf90, RAB15, CAPZB, TBC1D8B, FHIP1A, ANKRD23, CYP1B1, MAMDC2, ATP8B4, SERBP1, NDUFB10, LDLRAD4, NUDT16, FGFRL1

Column: media-10.xlsx-EdgeR_vs_EVEE-ApesvAll_LLH_EVEE
Genes (463): CKAP5, DRC4, LSM6, KCNIP3, ZC3HC1, ACOT11, KLHL35, ZNF418, GLB1L, KLF15, TBCCD1, BMPR2, STK16, TTC9C, ZNF226, NPAT, CDH18, CMSS1, RNF157, PICK1, NR4A2, PLEKHG4B, RAB3IL1, DCLK1, RBMS3, FBXL16, FREM1, DDX46, HACD4, GATA2, ANKLE1, ANKRD33B, ADCYAP1, GPATCH2, KIF6, PACRGL, FBXW8, TMCC2, TMEM165, TRADD, GAS2L1, MBP, GRHPR, SLC39A6, TP73, DRC3, LSAMP, EIF3J, TRAIP, VRK2, MATCAP2, USP21, PARP14, DUSP10, FTO, PAG1, CCDC82, KNSTRN, RRAGD, ORC3, QARS1, ETAA1, PPM1H, MFSD6, POU2F2, VCPKMT, SEC16A, SEC61G, KIAA1191, WASF1, ZNFX1, RILPL1, LRRC23, MRPL21, DMXL1, L3MBTL3, MAPK14, NLGN3, MEX3A, ELP2, SLC16A7, DCXR, KLHL13, UST, USH2A, STAG2, ACYP2, SNAPC2, ADAMTS8, SREK1, PYGB, PPP2R5D, PRKAB1, BTBD8, TAGAP, ZNF397, PRDM1, GLDC, BEND6, CEP95, TTC3, MAOB, EIF3D, RAPGEF5, MSS51, CPNE5, KLB, TMEM134, TOMM70, RYR3, TSHZ1, GPR180, CNOT8, TRIM28, PCED1A, TMEM161B, MGAT4A, ABLIM2, GATD1, CCDC6, PLEKHA3, SH3YL1, GABRB3, SCAMP5, FAM78A, SAP30, COG7, GLB1, FRAS1, VLDLR, PSMG4, CDH10, HPCAL4, ALK, SPHKAP, DGKA, LYRM7, NUDT16, CENPM, GLS, GIPC1, PIK3CA, SAMD4B, SSR2, SDF4, NRAS, TUBE1, AZIN2, CASP8, MRTFA, RPS28, CPT1C, CYP4V2, HDAC3, PTK2, DENND2C, CEP63, PPP2R2A, NAALADL2, GPT, PSMD10, PLPPR4, OGFOD1, COG3, VMO1, STAR, SLC30A4, SLC13A4, H2AC20, PCNX2, CRTC3, PIP4P2, C8orf82, RPS6KB2, NTN4, MPPE1, POMGNT2, DCLK2, FGD6, EFCAB5, USP9X, OTULIN, BCL10, ZNF646, EML6, CX3CR1, CD55, TOPORS, NRCAM, PUM1, ADSS1, PANK2, STT3B, IRF2BP2, ACSL1, LETM1, KLHL11, CNTLN, PBX1, FBXO9, MGAT4C, CHM, PELO, SLC66A1, CREB5, MTMR11, ZNF283, DNAH2, STRN3, TRAK1, ELP6, GSDME, GLE1, ASPSCR1, TTLL5, ZC3H7A, CYBA, GPR146, SLC25A34, SH3PXD2A, KCNT2, L1CAM, SYNE3, PRPF40A, NAE1, HP1BP3, GSE1, TAF8, CDH7, SGTB, SAMD8, CCM2L, PDGFA, SH3D19, HOMER2, ZBTB44, OCRL, DSG2, ROBO1, CREM, RAB3C, HS6ST2, C1orf56, ERBB3, PPP3CA, TMEM62, LMBR1, DHX35, ZNF449, TTLL11, PELI3, DCAF17, MTFR1L, IQGAP2, LCMT1, PSMB2, KSR1, HSPA4, KIF20B, PPP2R1A, SNX17, PCDH7, SLC1A2, MAN1A2, INHBA, ABCB8, FN1, INSR, POLR3D, TMEM196, SLC9A9, METTL24, GRIN2B, RNF115, RETREG3, SLC16A14, CC2D1B, MIEF1, ABCC5, VXN, CCNB1IP1, ATP6V0A2, WDR26, DHX37, SEMA3G, DOK3, ZNF484, MCM9, ABCD3, MICAL3, PROCR, ZMYM5, CRIP2, KATNA1, METTL18, PSPC1, GLG1, FBH1, ZMAT5, RNF150, NFATC2IP, COL10A1, HEBP2, MX2, VPS13C, GCN1, RAI14, FRMPD1, APTX, SPIDR, AKAP10, NBN, AURKA, USP7, RUFY2, IFIT5, SEC22C, CADM1, MLLT1, PALS1, SLC24A1, DTNBP1, FGD4, CLASRP, SLIT3, LARP1B, FBXO34, BICRAL, EXOC7, SPAG7, CATSPERE, BRI3BP, SLC32A1, CALR, NT5DC1, ARRDC4, SLC7A9, ADGRV1, TGS1, SPRY4, SOD1, RGS11, ALDH1L1, NME9, NFRKB, ADAMTS5, DGUOK, PDXK, LARP1, NR1D2, KLHL29, PHF12, PSD, PEX13, ALKAL2, ZC3H3, CCDC120, KPNA5, LINS1, GRIK1, RCAN2, FAM135A, PRIMPOL, UBE2Q1, ZBED8, KCND2, EIF5A2, FKRP, TXNDC15, LETM2, EEF1A2, ZDHHC24, COL22A1, SHANK1, TOGARAM1, FAM131A, ISCA2, DCAF5, GPR17, URB1, CYBC1, CIAO2B, FILIP1, ARAP1, KPTN, PCGF5, GTPBP1, TCEANC, PCSK5, BMP6, USPL1, ADNP, LAMB2, OSTF1, PRKDC, SFMBT1, PRPF39, MTA3, AFG3L2, SLC25A23, IKZF1, CYP1B1, STRBP, TSEN54, PLAA, LRP4, DVL1, FOXF2, PSMD7, IFNLR1, ING2, STK38L, PPARD, PHYHIP, MRPS5, DAP3, STPG4, UGP2, EYA2, TF, PROM1, MRPL32, PLEKHJ1, TRPS1, MRPS31, ATRIP, FCHSD1, CAST, CREBRF, LDAF1, CEP152, ARHGAP29, ZDHHC3, ADAMTS9, RPAP1, CHPT1, TMEM65, SETD7, GLCE, HDGFL3, SEMA3F, LONRF2, WNT4, ADGRA3, POLB, SPOP, UCKL1, IRS2, IBA57, TMEM150A, LNPEP, WRAP53, CGNL1, DLG4, XPOT, SHISA6, TAOK2, COPB1, CBX6, ARSG, TMEFF2, GEMIN5, LAMC3

Column: media-10.xlsx-EdgeR_vs_EVEE-ApesvAll_LLH_EdgeR
Genes (687): MOB3A, C11orf87, TPX2, SLC24A1, IGFBP6, FLNC, GPLD1, PRCD, PAG1, ABHD3, PECR, RAB36, CADM1, FANCM, KCNN3, TMEM223, ATP8B4, FZD5, ZIC3, FHIP1A, CASP8, DISP1, PXDN, SLC11A1, CHST9, BTD, ZDHHC2, CCDC89, MRO, ANKMY1, PSD, SLC66A3, NSUN7, SLC46A1, DQX1, CAVIN1, AJAP1, SKOR2, TCF7, SHOC1, FGFR4, PTCHD4, KY, THTPA, TMEM182, GDF11, RBM24, GPX2, CENPO, NTSR2, NME9, CMSS1, ADAMTSL2, ARHGAP6, LURAP1L, ITGA8, TAPBPL, ARFGAP3, DGKA, UEVLD, PCP2, IGSF1, CDCA7L, TIAM2, PGPEP1, SORBS3, STAG3, LONRF2, C1S, HMCN1, CACNA1I, HACL1, CENPM, KRAS, DYNC2I2, CHI3L1, DNHD1, MORN1, CTSH, ADA2, FGF22, CDH10, ATF7IP2, WDR83, GPR146, LRRC66, NID1, TTI2, DYNLRB2, CDC25A, MGAT4C, C20orf204, DDR2, ABCB8, SEMA3F, DSG2, FRMPD1, TFAP2E, MATK, HEBP2, UBE2D1, TMEM220, DPYSL3, P3H2, LMBR1, PTPN6, CASP6, CACNA1F, CPNE5, CCDC187, TINAGL1, CCDC57, C5orf34, CD38, OPA3, PIR, TGFA, ILDR2, CTHRC1, ABLIM1, FOXK1, MID1, ZNF254, EAF2, CERK, CDYL2, MYBPC1, TP73, ALPK3, RAB40B, COQ2, DEK, BCO2, MAGOHB, TSPAN18, CCDC175, BMF, MAP3K6, RBM3, SLC24A5, DNASE1, RAPGEF5, PER1, NKD1, FUT9, ZFP92, SLITRK5, CAPS2, HERC5, SPSB1, IMPG2, PRR35, TRPV1, ZC3H3, LGALSL, HSBP1L1, THAP2, EPHA8, FAM162A, C3orf49, VRK2, KLHL33, SLIT1, TGFBR3L, CHST15, STUM, EMILIN1, TNFAIP3, USP45, PGCKA1, PRKCB, TPH1, HDDC2, RAB3C, ECHDC2, AMH, DTNBP1, ACOT11, TAB1, PPP1R16B, KLHL35, ANXA11, SLC43A1, IFFO2, BEAN1, GAS2L3, SIRT4, GTF2A1, GRM8, BRCA1, GPRIN2, DOK5, COLGALT2, NSUN3, PLEKHG3, CTDSPL, SBSPON, LMAN1L, IKBKE, FEN1, PEX11G, SCN3B, CYTH1, RBPMS, REEP6, KNSTRN, SERPINI1, CHTF18, MAP1LC3A, SRR, HAPLN1, STAC3, STAC, SORCS1, PALLD, CYP2R1, BANK1, SLC39A3, NSL1, SPAG16, KCTD2, LDAF1, APOBR, IL1RAP, SLC39A12, MNMIP1, FBXO45, TMED8, SNRPC, CCDC148, PLBD1, ZGRF1, FHOD3, POU2F1, SHISAL1, LAMC3, DNAJC5, CD22, GASK1B, ANXA1, NDST4, SH3BP2, ALDH1A1, CNKSR3, GLS, MYO5C, MYO7A, NES, GK5, CFAP157, QTRT1, BLM, PRDM1, CATSPERT, CYP2J2, USH2A, AGBL3, FLACC1, MSI2, GTF2B, GLIPR2, LTBR, DGKH, SFRP1, DNALI1, C16orf95, MRPL39, FBXO4, EPHA6, NRSN2, CDH8, PPP6C, TCIRG1, SLC5A5, RAB35, MCM5, CA5B, MYBPH, SLC26A2, CAMK1D, ADRA2C, EEF1AKMT1, NRIP3, ITGA9, NOB1, KLF13, PDZD7, S100A6, MYL9, SLCO1C1, CCNJL, ZNRF2, POLE, CENPP, THSD4, GEMIN6, SLX9, SECISBP2, S100PBP, TTC32, QRICH2, SEMA3G, CFAP68, DNPH1, C8orf34, CPNE8, ZBTB37, PRPS2, SYNPO, ACE, PDGFRA, KLHL13, ADGRV1, COL13A1, CYP39A1, ZACN, USH1C, CCNK, DZIP1L, CMYA5, NETO2, RGS8, PALS1, MMD2, CEP78, PCSK9, WIPF3, CADM2, SMPD3, JAKMIP1, INO80E, SGSM3, ARHGAP9, N4BP3, SLFN5, SPIDR, GPR12, ZC3H8, MXD4, GLB1L, SH3YL1, CYYR1, ST6GAL2, ROBO1, CHST8, CENPT, SOX15, NAA40, AP4S1, C16orf86, LAMB3, RANBP10, MCTS1, BRICD5, ACER3, STS, RPAIN, PPIF, HAVCR2, PENK, C10orf143, CLHC1, GTPBP8, FBXW9, COL6A6, SEMA3E, PRRX1, NEBL, PIH1D2, PHF24, KDELR3, MAPKAPK5, SLC25A34, RWDD3, LAMB1, TNFAIP2, PLEKHG4B, RRAGD, MEIS2, EFS, CXCL12, LSAMP, RYR3, ZDHHC21, SCNN1B, METTL8, PLA2G6, IGFLR1, MTHFD2L, NQO1, SDC1, ADAMTS18, BNIPL, GOLM1, ERICH2, OLFML2A, MST1R, ESYT3, SCARF2, METTL5, RUNX1T1, ZNF16, MOB3C, STK38, LRP2BP, SAMSN1, SGCZ, PLEKHB2, ROR1, ZNF397, KCNIP3, ANGPTL6, PJVK, XRRA1, KCNS3, TMEM116, EFCAB6, NTN4, PLEK, HAUS7, CD109, STAR, KCNQ4, SMTN, CD80, HNMT, PLCE1, ADAMTSL1, SLC44A3, DNAH1, CCDC125, RASSF4, ANKEF1, NINL, ARMC7, CHCHD7, LAMA3, RABIF, LACTB2, FGD3, TBC1D8B, ARHGAP22, EIF2B1, ENTPD7, RNF24, POGLUT2, AK9, PROS1, NTRK3, OPRK1, SSTR3, CD40, DCHS1, CDC6, OPCML, SH3PXD2B, MYEF2, RCAN3, MKX, TEP1, ZNF708, SYN3, ABCB6, MGAT4A, DEGS2, ZNF571, MYO15A, TFPI, SLC35E3, COBL, KCNH7, SLC26A8, ESR1, LDAH, SLC66A1, RHBDL3, TAF1A, RRAD, IFNLR1, PGBDF, CYBA, CDC42, ANKRD29, NAALADL1, CYP1B1, BCAS4, THPO, CSRNP3, SMOC2, ACER2, WNT2B, SFMBT2, SIM2, MAN2B1, SLX4IP, LRRC53, ERBB3, IGFBPL1, OST4, USP43, CALM1, MCF2, CDKL1, MTMR11, DUSP22, MDGA1, EPS8L2, HHIPL1, EXOSC1, IRAG1, GMPR, STK32A, IGFBP2, CNIH2, CNTLN, P4HA3, RPS11, REPS2, SMAP1, HS6ST3, PCDH12, RGS17, LRIF1, ESR2, POU2F2, MTX3, GPR68, NEMP2, SGCD, ADGRF3, THBS2, FAM53A, SLC49A3, TMEM18, MASTL, METTL24, DGKZ, PROCA1, UBE2Z, GRIK1, RNF150, LRRC23, RERG, NAA60, PZP, PPP6R1, GPC1, DTWD1, RNF128, DHDDS, GREB1L, DENND2C, ATG12, SYTL2, COL19A1, TREM2, ANTXR1, ANKRD24, C1orf50, CCDC152, ABRA, SREK1IP1, ANAPC1, ZNF385D, CRACR2B, WDR93, SLC45A3, PROM1, TCERG1L, LINGO1, CIMAP1B, MYBPC3, GJC1, ZNF689, CATSPERG, VWA5A, ASIC3, XAF1, ACOT6, YEATS2, SLC7A9, VMO1, RB1, RORC, DCUN1D4, PLA2G7, CCNP, PPP1R8, RGS22, ZNF875, LITAF, PODN, TGM2, COL8A2, MXD3, ACADS, HINT2, ATP5MC3, MINDY4, TMEM65, MAOB, RASGRP1, NCOA5, SYNPO2, CHD1L, GRIN3A, PLIN3, PRSS36, DRC5, RAI14, ZDHHC23, PAWR, C1orf56, VIL1, HAS3, ADCYAP1, FBXO15, DPH2, SPATA6L, MORN4, SYNE4, CA14, LRRK1, TMEM163, TSC1, MELTF, TUBE1, CCDC171, UVSSA, MRPL54, OTULINL, PLAAT1, PACS2, NEK10, RNASEH2A, LRRC46, SH3RF3, EPB41L5, ATP2A1, ZNF124, BDH2, IMMP2L, VWDE, PTAR1, ZNF470, RAB3B, GPX3, TPM2, PROCR, CRTAP, POLB, SERINC5, SPP1, VSIG10L2, ATP7B, FRAS1, RIN1, ARHGEF28, SNX32, SCUBE2, INCENP, MRPS25, RBFOX2, ARID5A, PUS7L, EFNA5, SDCBP2, IRAK1BP1, EYA2, RGS11, FGFRL1, EME1, NIM1K, TYMS, C2orf76, KLHL3, ICA1L, CAND2, PHOSPHO2, GCA, KATNAL2, LRATD2, MTA3, MYADML2, PTRH1, MALT1, HSD17B11

Column: media-10.xlsx-EdgeR_vs_EVEE-ApesvAll_RLH_EVEE
Genes (434): GARS1, PRRX1, RASSF2, SATB1, ZNF598, CAMTA1, RNF145, P4HA1, DOCK11, TSR1, QTRT1, ZC3H18, SHPRH, TRPV1, EDNRB, DGKA, SEMA3F, PALS1, FGD4, SH3YL1, SLC37A2, PAN3, MLXIP, COG4, E2F4, PPP4R3B, RFTN2, ACAD9, TBL2, COL22A1, TMED10, PRKACB, PPFIBP2, SPMIP1, PIP4K2A, PDE4D, DAPK1, SPAG5, CPNE2, NUP42, SLC26A8, PKD2L2, PPME1, ATP5MC3, RNF32, ANO10, RUFY2, SMPD1, RRAGD, RNF111, CCM2, SEC61G, ZIC1, NFYB, TRIM67, OSBP2, FAT3, PROCR, PPP1R16B, BEX4, VPS51, TMOD3, PRRC1, ANKRD17, FGD3, CAPN7, WNT7A, CLMN, HMGCLL1, NAGA, ZKSCAN4, CENPL, LZTFL1, SH3BP2, NSD3, GCC1, KCNMB1, IMPG2, BICD1, NINL, POLB, CA4, CYRIA, UBN2, CAVIN2, RIC8A, USP1, SIRT4, TRAPPC11, FAM32A, RNF112, RCOR1, LANCL1, SMARCA5, PDP1, DNAJC5, MIER3, TENT5C, QTMAN, GLYR1, RIOK1, SCN3A, DHCR7, NEURL1B, PEX13, RRAS, MADD, HEBP2, KCTD4, PDGFB, TPP2, CC2D1B, CSE1L, MEN1, TMEM94, CASP8, DTNBP1, RBMS3, ADO, RAB36, RBM11, MFNG, MRPS27, MARK1, SNCG, GZF1, NKD1, IFFO2, PARP8, ZNF432, RBPMS, MGMT, IFIT5, GPR137C, SEMA3G, CYBA, SYNM, POU6F1, ZNF2, TRERF1, ANAPC7, NMNAT3, FER, DENND4B, MINK1, AIMP1, FBXO45, CCDC174, RBMX2, USH2A, LDAF1, FASTKD2, TMX3, STC2, CIP2A, CTSC, FOXP3, SLC35E2B, MYO1D, SLC5A6, SUGCT, PELI3, B4GAT1, PLCD3, PHACTR4, RAB3GAP2, DAG1, SLC7A11, TMED3, TUBE1, NCOA2, SYF2, COG6, OAZ3, TCEANC, APAF1, LTA4H, NHLRC1, ZNF143, DGKE, HS6ST3, SPNS2, PXK, MFAP1, RNFT2, HCLS1, IDI1, STEAP3, ADA2, NTAQ1, POLH, BTBD3, SLC7A9, PRKAG2, ENPP1, TCN2, EXOC8, CAPS2, CNTN2, ZMIZ1, PRKAA2, SLC25A20, PIKFYVE, SAP30, TRPC1, SYT3, DDX60, PLD3, EEIG1, SLC24A1, MOCS2, GEMIN8, CABLES1, MTX3, RCAN1, MED9, MCM5, CEP152, RSPH1, ARHGEF39, TRAK1, ELMOD2, CSGALNACT2, ADGRG1, LPCAT2, PRPSAP2, CRB2, CPEB2, PTPN12, RALYL, ABTB2, NAA35, S1PR3, PCNX4, RFNG, SERPINI1, EPHA4, CAPN5, SPART, CCAR2, DTX3, FAF1, NUP93, FBXO9, KLHDC9, SRF, PARP16, MAP3K8, MFN1, RUNX1T1, ANAPC1, FZR1, CHD9, DDX23, RELL1, GNPTAB, FEM1B, MKRN2OS, RNASE1, NEK1, DGLUCY, NKAIN1, GLS, GAREM1, MSL1, GRAMD1C, MAK16, PP2D1, GABRB2, BTBD2, SWSAP1, SLC25A34, CHAF1A, ITGA8, C15orf61, CCDC112, MID1, PPP2R2B, CMTM7, MACF1, CLASP2, SNX17, ACO1, ECI2, UEVLD, ERCC3, CENPM, STX8, FOLH1, ARHGEF18, C3orf62, SLC22A31, UNC80, PRKD1, RPL35A, SERPINH1, RCCD1, KIF2C, ELL3, CNTN4, CSPP1, ANKRD24, EEF2, NLGN1, COL19A1, FBXL14, NES, MAP1LC3A, ZNF350, RAB8A, CHCHD6, SAMTOR, FAM168A, MEIS2, CLHC1, PHF2, EIF2AK3, TM4SF20, CD2AP, FBXL22, ALOX12, ERC2, ASPH, ATP7B, ANK2, MAP3K7, EME1, CMSS1, SLC39A8, MRM3, ERBB3, ADAM10, AKAP19, ANGEL2, GALNT14, PCDH15, RABAC1, HCN4, CTDNEP1, ANKRD53, RPRD1A, KANSL3, NBAS, WDR36, ATP8B4, PTPRM, PRDM1, ANXA11, TBX6, SERPINB9, TTC3, AP5B1, SP2, PSMA6, IRAG1, TOMM70, B3GALT2, WIF1, ZNF334, LCMT1, AMPD2, ING1, SRGAP2, ARNT2, HID1, DPH5, KCNT1, CHRNA3, FLACC1, PCP2, LAMC3, PHC2, PRPS2, ERICH3, ATP1B2, HSD17B12, TIMM50, EPHA6, CRISPLD2, TP73, P4HA3, SLC16A14, ST3GAL3, HDAC10, AMMECR1L, KIF6, DSG2, ZNF397, SETD9, ZNF782, NUCLEOLIN, SLC29A2, DCAF17, FGD2, SLC66A1, CCNL1, PTK7, LAMB1, INPP5B, GAD1, QRICH2, LRRC23, TOR1AIP2, TXNDC16, CD40, NEK10, P2RX7, C1QTNF1, CNTLN, PRELID3A, CCDC117, CERK, SEC13, DAAM2, LRRC43, STK38, EXOC3L1, RBBP6, ZBTB48, ATG16L2, PI4KB, UBR3, FUT9, CACNG8, HCFC2, RAI14, PENK, MED10, MTERF3, ATG14, MCF2, SARAF, ADAMTS10, CHID1
